Paper: PMC11049137
Gene lists read by software from the paper's tables and supplementary files (Rummagene). Names were converted to human gene symbols, whatever the organism studied; row order is not kept.

Column: cells-13-00673.nxml-Table_1-Gene
Genes (44): MAP3K1 SFRP1 BCL9 CTNNB1 TP53 NEUROD1 CMYA5 ASXL3 ZNF479 ASCL1 TTN EZH2 LGR6 ETV1 NBPF3 BRCA2 ARSL IL6 MUC16 ATM RICTOR INPP5D KMT2D AR RSPO2 RYR2 CHRNA3 MAP3K4 AURKA DST PIK3R3 VWF ZFHX4 SRRM4 APC RNF43 PIK3CG OBSCN PIK3CA LTBP1 FZD6 TMC8 PIK3R2 CACNA1B

Column: cells-13-00673.nxml-Table_2-Protein_Alterations
Genes (12): NEUROD1 AR KRT8 KRT5 NCAM1 HOXB13 PTEN RB1 SYP ASCL1 CHGA INSM1

Column: cells-13-00673.nxml-Table_2-Unnamed_2
Genes (7): BRCA2 MUC16 ZFHX4 DST TTN KMT2D TP53
